Gene lists read by software from the paper's tables and supplementary files (Rummagene). Names were converted to human gene symbols, whatever the organism studied; row order is not kept.

Genes (11): IL10 GCLM KEAP1 GCLC HMOX1 KRT10 MSR1 ARG1 IL6 CCR7 IL4
Column: 12951_2024_2385_MOESM1_ESM.docx-0-Gene

Paper: PMC10943854
